Paper: PMC8008150
Source: Rummagene, which extracts columns of genes from supplementary tables. Genes are given as human symbols even where the study used another organism, and not in the table's order.

Column: Table_2.XLSX-Supp_Table_S2-Table_S2_Marker_genes_in_each_cluster
Caption: List of marker genes of lung cell types from single cell RNA-seq data  Click here for additional data file
Genes (315): CA2 RPS4X DDIT4 LIMCH1 TFPI2 CD9 PPFIBP1 SERPINB9 EFHC1 RPS12 IMPDH2 RPL32 TLK1 RPL31 TMEM231 IFT38 IL1B TNFRSF1B JUN FOSB COXFA4L2 STEAP1 LTBP1 TGFB1I1 NEFL ODC1 IFNGR1 DMBT1 S100A9 TNFAIP3 DZIP3 ACSL1 TPM1 SLC39A8 CLDN4 PHGDH SERPINB4 SAA1 EMP1 CD55 RPL37 ZFP36L1 LTBP4 PRG4 EEF1G AKAP12 ATP1B1 G0S2 CCDC50 CFB FSTL1 DAB2 B4GALT1 CTSC STOM ANXA3 CD59 CFAP263 FILIP1L RPS3A ALOX5AP NFKBIA CXCL3 SNX10 EFEMP1 CTNNAL1 TNIP3 LAMP3 MEDAG COL6A2 C11orf96 RGS10 COL4A1 SOCS3 RPL30 CDC42EP5 NAP1L1 IL33 TYMP TPM4 CCL5 CTSS CXCL5 CLDN10 CIMAP1B RPL5 MMP9 PSAP SDR16C5 CCL2 RPL36A IFNGR2 ESAM MDK PLAT RPL39 PAG1 PDZK1IP1 SLPI CREB3L1 C1S PAM RPS18 RPL7A KRT15 AKAP9 UAP1 CCDC71L MPP1 RPL10A CTSB RPS15A SMS WTAP MMP7 EIF4A2 SDC4 RAB11FIP1 MEST DAW1 ABCA3 THBD LRP11 CCL20 RPL15 HMGA1 RPS23 JUNB CD68 MLLT11 MYL12A SRGN IRF7 IL6 CAV2 KLF6 RPL12 BIRC3 SERPINA3 SAA2 LTA4H TUBB2B CSF1 RPS27 BIK CCDC146 MAP1B NAMPT CSTA ARHGAP29 PHLDA1 DYNC2H1 LIFR CALM2 HLA-DQA1 RP1 HLA-E RHOB CRISP3 TSPAN7 MCL1 GK CSF2RA LGALS3 PDLIM1 MFGE8 DNAH5 CCDC170 PFN2 PLA2G12A PIM1 FST PTGS2 PLP2 C6orf58 TPD52 ATP13A3 NCOA4 SERPINE1 BTG1 AREG SOCS2 DUSP1 S100A8 LUM RPSA ANP32B PLIN2 ELL2 SRI KIF2A MAX AZIN1 DNAJC12 DKK3 CDS1 DNAL1 CDKN1A TREM1 CX3CL1 NTN4 MYL9 MLF1 LST1 GADD45B HSP90B1 RPL35A LRRC23 RSPH9 TSC22D3 PPIL6 RPL38 COXFA4L3 SERPINB3 CEBPB APP MARCKS RPS8 SPINT1 RPL11 PI3 CCL17 AKAP19 UPP1 VIM MACF1 FHL1 CIRBP DNAJB9 RPLP0 AP1S2 GEM IL32 UGCG LCN2 DMKN SAT1 XBP1 CYP1B1 RPL3 IGFBP7 CXCL1 EREG SRPX RARRES1 VAMP2 SOD2 TNFRSF9 MARCO CPM LTBP2 ACTN1 MB RCSD1 RGS5 CLDN1 RNF11 SDCBP RPL23A HERPUD1 OLR1 HEBP2 MYC PNRC1 KLRC2 PAPPA C1R NCOA7 ERRFI1 SCG2 LTB RPL4 FAM24B NUCB2 RPS6 RPS27A SCG5 BCL2A1 CD44 SSR3 PLTP FTH1 STK33 COL4A2 APLP2 IRF4 TFPI ASS1 EPAS1 SPCS3 LIMS1 SOX4 CREM IER3 MT2A CXCL2 MT1A ACTA2 ICAM1 RFX3 ALCAM PLAUR SELE RPL34 NUPR1 ALDH1A3 RPS4Y1 LAMB3 S100A11 BEX2 C3 RPL13A IFTAP CSF3 GFPT2
